Paper: PMC8475523 (part 1 of 2)
Source: Rummagene, which extracts columns of genes from supplementary tables. Genes are given as human symbols even where the study used another organism, and not in the table's order.

Column: jvi.00698-21-s0001.xlsx-Table_S2-Unnamed_1
Genes (1522): WNK4, PALM3, ZNF239, HSPA1B, H1-0, FKBP1A, PPIL1, HLA-E, PLPP3, TAPBP, ACOX1, PARN, LSM14A, GAP43, RTN3, EPHA2, CCDC126, ANP32B, KLHL15, LMO2, VASP, SALL2, SPAG16, SLC35F3, USP25, TVP23B, CCN2, DNER, JADE2, MATN3, H1-2, HNRNPA3, FRMD3, AMOTL2, SULT1A1, PSAT1, STARD10, ABHD10, MDM4, VMA12, COL6A3, NTNG1, ASH2L, RALB, ERGIC2, LPCAT3, SIX1, MCOLN1, EPS8, APBB1IP, RREB1, TOGARAM1, FIBCD1, SMC2, PCMT1, TFCP2, CTSC, WASL, ZBTB41, ELAVL2, SEPTIN7, PTPRD, PM20D2, CILP2, DAZAP1, GPD2, DUSP7, SBK2, CERK, ITCH, CCDC71L, MESD, NR3C1, MXRA7, RCN2, ZFYVE9, CEBPG, NUF2, NEK6, GNPNAT1, DLX4, COL27A1, CDH2, ABCA3, CALM2, LHX8, RAB5B, VWA5A, WNT7B, CSTB, CLDN11, DOCK5, STX3, TNFRSF1B, KLF12, SIK3, C1orf115, KIFBP, SYT17, PAK1, ADAMTS9, FAM234B, MECOM, PTGER2, SSR3, MAMLD1, EIF2AK3, IFT57, IGFBP3, TIPE3, CCNK, ENPP1, PLEKHM3, NRCAM, FZD3, RGS2, DACH1, ARNT2, ZFP41, CUL5, ITGB1, NEFL, HOXD10, RBM3, FSCN1, UPRT, STAT5B, NOVA2, RDH10, WDR89, PCSK9, AFDN, BAMBI, A4GALT, FBXO8, GAS7, UPF3A, CLN5, GPAT4, TSPYL4, C1orf21, GBA1, GRID2IP, DTX3, CACNA1C, FXYD5, CCND1, TASOR2, RNF150, UNC13B, CSGALNACT1, SLC9D1, SH3PXD2A, GHDC, NKAIN1, EGR1, NIPAL4, CLN6, AKAP12, CIRBP, SREK1, TFAP2A, ABHD17C, MARCHF9, UGP2, MYCBP, CPOX, KIF1A, DPYSL2, LRRC2, FBLN5, ARF1, ARPC2, TMEM178A, COPRS, HS3ST6, NOAZFP, PTP4A2, NUS1, ELOVL3, SERTAD4, WNT11, TSPAN7, XPO7, WNT10A, AKR1B1, ATP5F1D, USP44, PBK, NPY, PIK3R3, CAMK1, WNT7A, CCBE1, FAM169A, TMPO, STX17, ELAVL3, BOC, HSD17B2, VPS41, SUCO, HAVCR2, ZBED8L, TXNRD1, TTC17, SOX17, P3H2, TAGLN2, IREB2, TGFB2, KBTBD2, UBE2D3, KIF26B, EPHA4, RAB14, SCD5, BCOR, SH2D3C, SPRY1, CARD11, MBP, ABCG1, ERI1, BICC1, VOPP1, POPDC1, CEND1, SMAP1, ERF, CSK, DCUN1D2, SLC17A7, SOX4, MRPL27, CPNE2, JARID2, SLC25A30, SLMAP, DMXL2, LRRN1, PPP4R2, SLC35B4, CARS1, LASP1, GPATCH3, UBQLN1, MFSD2A, ZNF200, NRIP3, GLTP, KLF5, PON2, NUP133, CCDC93, F3, CMTR2, PRKX, DOCK9, DIMT1, RHOBTB1, PRKCH, TACC2, SULF1, MOXD1, TDRP, ITM2A, SMKR1, TTI1, BTF3L4, SLC25A20, NANOS1, STAT3, PTPN13, BTN2A1, EDN1, PRR5L, C17orf58, ARID1B, TSLIG3B, NAV3, BMPR1B, TMED4, CCDC92, CXXC5, TMED2, HSPA1L, HOXD9, PTGER4, MFHAS1, ARFGEF3, SNX4, SLC49A4, MEAF6, HYCC2, QDPR, UBE2D2, DERL1, LPCAT1, GFPT2, SLC38A7, CLDN4, UFC1, PLPPR4, GALNT1, TMEM131, CITED2, C19orf38, ELMOD1, TRIM23, DUSP6, HSP90AA1, ATP6V1C1, RAD50, ETS2, SLC37A2, MTDH, TGM2, GOLGB1, KAT2B, PMEPA1, PROSER1, TEX19, CCND2, STAT4, NIPA2, CLIP3, PAPSS2, HOXD8, CFAP43, GJA1, USP19, ATP8B1, HDAC1, SLCO4A1, HECA, ZZEF1, CAPZA2, DENR, AFAP1L1, WDFY3, RANBP3L, B4GALT5, COLGALT2, CLIC4, ANXA1, TMED10, HSPA6, BCORL1, CHPF, SPTLC1, FKTN, PDSS2, CHCHD10, PEAR1, OGFRL1, BEX2, TMEM151A, DAPK1, CAV1, PICALM, MEGF6, ULBP2, TOMM5, MAP3K10, PPP3CA, BEND3, UBR2, IRF8, PRSS12, SHLD2, RAB3IL1, BTG1, GAL3ST3, NIF3L1, PTGFR, ADAM10, AP5B1, GM2A, TRAF6, TPK1, TENT5C, ATG2A, TARS2, ALX4, NRP1, STX12, IMPA2, DUSP2, TM4SF1, WTAP, ATXN1, SLC27A6, TMA16, LOXL1, SLC4A11, TRNAU1AP, TPPP3, STK32B, H2AC6, CSPG5, GREM2, IRF6, FBXW9, GNG11, KCTD6, ENTREP1, KCTD10, SHROOM3, NPPC, ZNF365, HDIP1, NR4A2, PIK3C2A, POGLUT1, LOXL2, IQGAP1, ERMP1, CSNK2A1, HSPA13, FAM117A, NEBL, NMI, DLGAP3, INHBE, NRP2, MAN1A1, MT1X, TMEM150C, AP1S1, FRY, IL4R, CARD10, ACBD7, TLE4, TMEM158, PRKACB, DCTN4, ZNF292, HOPX, EBAG9, EPAS1, EPN2, SUMO1, LRFN1, KIAA0040, MMGT1, PKP2, EEF2K, FZD1, NEXN, FBXL2, ANO1, CCDC127, PHLPP1, TMEM87A, USP18, THOC2, MT1G, ENAH, CORO1C, SLC31A1, UVRAG, ENO3, CUL4A, EARS2, PTPRH, TSPAN14, ANKLE2, FOXQ1, TMX1, NT5DC1, PLK2, TAC1, PKD2, ATP6V0A1, ARHGAP10, GLIS3, RAB38, FLRT3, TFAM, FBXW11, FAR2, HSPB8, CAPZB, AP1S2, ERV3-1, SERINC5, RHOD, CEP41, TLNRD1, ZNF600, FECH, PXDC1, RAB11FIP1, TOMM20, HPGD, NAV2, COL11A1, KRT81, ART5, AHR, TAF11, CDHR1, DYNLL2, GATB, AHSA1, IMPACT, STXBP1, POLD3, MIER3, ACSL1, ENOSF1, HAPLN4, LAMTOR3, SYT5, MIGA1, MRPS10, RSPH9, RASSF3, KIF26A, MAP4K4, GRAMD1B, NTM, YTHDF2, GLIS2, LRIF1, AGRN, BICD2, RAP2C, TSLP, COL1A2, NEDD9, PCMTD2, MMD, PTPN1, STT3B, FAM3C, ZFTA, ADAT2, ST3GAL1, CYP1A1, HRK, PDLIM5, PTK2B, MXRA5, TLE5, MIEF1, LYPD6, DSCC1, SPARC, UHMK1, RHBDD1, CHMP4C, GPR4, FNBP1L, GSKIP, VPS26C, C2CD4C, ZNF7, GNG12, NOXRED1, PIM1, APH1B, CNKSR2, ADGRL4, GRB2, TYMS, OLFM1, FAM89A, SSBP3, CELF1, SEC14L1, LY6E, CTNND1, IQSEC1, EXTL3, VPS25, EXOC3L2, WIPF1, NANP, TUB, SNAP23, USB1, ROBO1, DGCR2, IL2RB, DNAJA1, STYK1, CILK1, RGMB, SLC39A14, LZIC, ARHGEF3, KBTBD11, GRAMD1C, EFNA1, ZWINT, KRT34, UBIAD1, MGLL, GEMIN7, CHMP1B, NHSL1, TRIB3, SEMA6D, POLI, ENTPD4, CUL4B, NTN4, ELF3, TMEM98, NAA40, DNAJC5, EVI5, VAT1L, PDGFB, HSPA1A, KCNK5, FOXC1, IRF9, ATP1A1, MOGS, SYNJ2, TMEM107, TRIB1, FRMD6, DOLPP1, OCLN, KRTAP1-5, POT1, PLD1, RSAD1, SLC39A9, SET, NDNF, LAMP1, ZMAT1, CACNG7, MET, MCM3, ACLY, SVIP, CRYZ, SCD, IRS1, DAG1, LCP1, SERINC3, BAG3, HOXD13, GLE1, HMGA2, LAT2, CHM, RHOV, TNC, PLEC, SPRED3, SLC35F2, SLC6A12, NIPSNAP2, THRAP3, CCNJL, FHL1, SLC7A3, MSANTD4, ANKRD24, RTN4RL1, CHAC1, TMEM170B, HCLS1, LYPLA1, ST6GAL1, FBLIM1, MOCS2, CYP1B1, COL13A1, SDR16C5, LEPROTL1, GRHPR, SUV39H2, TTC33, TUBB4A, PDCL, ADAM19, HK2, PTMA, B3GNT3, RPS27, RNF125, ELOVL5, PCYOX1, AR, AP1G1, WIPI2, PCDH10, SF3B2, PDE4A, CNNM1, PANX1, CHRNB1, ZNF865, PPM1F, ZSWIM9, NHLRC3, MTR, SYNPO, ZNF853, AHDC1, CD274, PDS5B, KIF17, MYH9, H2BC21, SOX11, MYL12A, MMAB, ATRX, ZNF423, MAPKAPK5, BEX4, OARD1, SEMA6A, PRSS23, MAP2K1, UGCG, PTPRJ, GATA6, UBA3, ENOPH1, DEPTOR, MAPRE1, OGDH, SIM1, BLMH, RFLNB, CDKN1C, MYO1B, SHTN1, PKP1, PARP6, CPT2, GLI2, SMARCE1, SEPTIN11, EEIG1, LITAF, EHBP1, APPBP2, PCNX1, ZNF275, NBR1, HOXA9, TM6SF1, VPS4B, VMA22, FOSL2, GFRA1, THRB, FCHSD2, OSBPL3, ZFP28, ZNF425, WASHC2C, PHLDA1, ITPRIPL2, AQP3, TIA1, ALPK3, DMD, TIMP2, ZNF639, LHX2, IL13RA1, CDK5R2, KIF13A, CLOCK, GNA13, ACBD4, NOLC1, CEP350, PDE4D, TM9SF3, RAB11FIP4, MFAP3L, EFHD1, STX6, EGLN3, DGKH, GFOD1, RASA3, RNF149, ARL1, S1PR1, FAM168A, CLCNKA, C6orf47, PIK3CB, GREM1, SRPK3, AJUBA, WDFY1, PITPNA, MBTPS1, MFN2, ARSJ, GNAI2, ANTXR2, ALDH3A2, DCAF4, KCNJ4, NET1, KLF2, SLC7A2, IGSF3, RMI2, PGAM5, VPS11, USP30, HGSNAT, FLI1, TMEM164, PPP2R5A, MAPK8IP1, PELI3, COTL1, ZBTB10, TOR4A, EXT1, PRAG1, MYORG, PSMD5, MLEC, PIEZO2, SUPT6H, PRRG4, FOXA3, THRA, ZSCAN5A, SIPA1L2, EDRF1, ZMPSTE24, FBXW7, SEMA4C, SRXN1, ADRA1B, MGAT3, TTC9, DOCK4, RSPRY1, GPR137B, DNAJA2, RFC5, HCK, HSPBAP1, ZBTB18, ELOVL2, EIF1AX, ME1, SOX9, ZEB1, SUPV3L1, TSLIG1, MTMR4, THBD, TIE1, DENND3, FAM53C, EXOC2, PTPRG, CALCA, S100A10, ADD2, LIMCH1, TMX4, DYRK1B, LYPD3, ST6GAL2, TINAGL1, F2RL1, PLXDC2, ATOSB, BNIP3L, SIRPA, HUWE1, NAGLU, RPS6KA4, WDR62, STXBP5, RGCC, RAD18, PTP4A3, RAB8A, FZD7, MAP4K5, SLC30A6, LIFR, MBOAT1, PAQR9, RUFY1, LMNB1, GCNT2, MFSD6, YPEL5, NSMAF, HNRNPR, UPF2, TPST2, CCDC167, ANGPT1, RCAN3, GIPR, ZNF584, TPD52, CCDC50, PTCH1, IER3IP1, ZNF703, TNFSF9, RBMS3, LRPPRC, HMX1, RAPGEF1, FLNB, NCKAP5L, ISM1, SPCS3, SHISA2, AFAP1, ERC1, SLC4A4, CXCL1, CDK5RAP2, VAMP3, SMARCC1, CCDC71, PALM2AKAP2, SLC35A2, CCDC85A, GNE, RTN4, GLRB, P2RY1, RNF144B, IRS2, CORO2B, MED20, DAB2, CPS1, NCK2, PDCD7, CTCF, USP7, SPINT1, DPH6, CTC1, ZDHHC9, SPON1, VSIG10, ABRAXAS2, CSNK1D, GINS3, APC, EN2, AMFR, RAMP1, ARMCX6, GNG2, ARHGEF2, PTAR1, TLE3, RAB3IP, VPS36, OCRL, PALB2, TRPC1, ERRFI1, RPF2, DUSP5, LCLAT1, KCNN1, SLC9A6, ADAMTS15, ATP6V1G1, MEX3D, MIA2, MEF2C, STK4, INSIG2, SLC38A1, SDC4, ANXA3, CRTC2, ITGA4, PDZD4, RAB10, ARHGAP19, EPG5, ADCY5, SERPINB1, STX16, CDKN2D, HOXA10, TPM4, SLC67A2, GNAI1, ZNF512, ABR, PTPRB, TGFBI, ARL6IP1, YTHDF3, SLC3A2, LMO4, RBCK1, BBS10, ARHGEF25, LDLRAD3, SYPL1, RAP1GAP, SLC61A1, ASPNAT, MYO10, ZNF827, RNASEH1, GTF2F2, CADM4, CRLF1, SULF2, ISM2, POLR3F, MMS22L, ACP2, PARVA, SACM1L, NKX3-2, PDE1C, THBS1, RAB3B, MACROH2A1, SLC35A1, SEMA4D, CRADD, MEIS1, SOAT1, MPZL3, KLHL29, PLEKHA2, HTR7, INA, ADM, GLOD4, ESYT2, HPDL, ST13, ITGA6, C1QL4, ARHGAP31, CPE, CALU, CD24, JMY, ZNF558, MTMR9, FZD8, CHN2, CLDN3, CCDC117, SCN1B, PCK2, MCRIP1, RNF168, PGM2, PABIR1, NAA30, HSPA4L, ADARB1, KCTD12, CCP110, PYM1, JUP, UBP1, PITPNC1, ZCCHC14, SPTBN1, DHX40, DCK, HSD17B14, TACO1, HMGCS1, ATP2B4, OXTR, RCAN1, TP53I11, PBX3, SYTL2, ACO1, RAB31, DKK3, MEGF10, TPM3, ADAMTS12, COPS8, CPM, PMEL, SFN, YWHAQ, BSPRY, LGALSL, SWAP70, ADNP2, CETN2, TBC1D9, CNN2, ZNF704, ASNS, GHITM, GSTM4, KITLG, TTYH3, ACTG2, KRT19, ASPHD1, MAP3K9, NOP9, LPAR1, C9orf40, CSRNP2, CDH4, WASF1, HERC3, MOB1B, S100A4, C17orf100, ABRACL, ZXDA, IGFBPL1, MIDN, ETS1, ABHD14B, PKP3, RALGAPB, RPS6KL1, OLFM2, PLGRKT, COL18A1, ORMDL3, ZNF17, CCT2, GRAMD2A, ARHGEF7, STAT1, CMTM3, MCM4, TNRC6A, CBX5, COL12A1, COIL, TNFRSF11A, DPYSL5, TMEM135, FDX2, NSDHL, FAM43A, SPINK1, IL1R1, SECISBP2, WDR1, ZNF487, LRP11, NEFH, NR5A2, STEEP1, RBM19, ASB13, RFTN1, SLC7A11, EIF3A, HAND2, SBK1, SLC25A25, CNBP, KRT80, RAC1, BMP7, PDXDC1, JAK3, ETF1, PITX3, ERGIC1, CMTM6, MKRN1, ERCC4, ABCG4, RYK, OLAH, PRSS8, MAN2A1, RPS6KB1, ADAM9, GIPC2, CALD1, FEM1A, GAREM2, VAV3, GARNL3, HID1, CDC42SE1, SLC5A3, MB21D2, CACNA1G, CTPS2, CERS2, DDHD2, TADA2B, CD55, ACAP1, PTBP3, DCAKD, MRPL46, CDC42EP5, RRM2, MEX3B, AGAP1, MTF1, PSMD11, UBE2O, SLC1A1, CDKN1A, LIMA1, CRB3, RALA, RNF114, RAB7A, PTGIR, THBS2, EFEMP1, NKX6-1, TMBIM1, WNT5A, RAC2, LUZP1, ALS2CL, CNKSR3, DENND2B, GABARAPL2, FLRT2, RCAN2, DKK1, CANT1, ADAP2, WWC3, PLCL1, HMGCR, COPZ1, FNIP1, PCTP, DLC1, FOXC2, RPL36A-HNRNPH2, USP22, KIRREL3, EML4, GFM1, KDM5C, LPXN, EOMES, TSPAN13, C8orf33, KLHDC2, TUBA4A, PHTF2, INPP4A, INHBA, TTC39C, RFX1, SMG8, TRAK2, TRIM8, SLPI, XBP1, RASSF1, KIF21B, CALCRL, ANKH, RANBP6, PLEKHG6, STX7, SHISAL1, TMTC3, C1orf116, SLC31A2, MYC, ADAM12, FYTTD1, HEBP1, PLEKHG5, SCO1, PHTF1, SNAI2, PAQR3, AXL, MAGT1, ZNF518B, ATP1B2, INPP5J, NACAD, RAI14, TNFRSF21, GNB5, CCN1, UBE2H, ACTB, PDGFA, CCNB1IP1, SLC8A1, UBLCP1, MALL, NUB1, ADAMTS1, GPRC5A, NELFCD, LYN, RNF144A, NIPAL1, CNIH3, TMEM59L, UBE3C, ODAD4, MAGI1, CIRSR, MCU, IFITM2, GTF2A1, NDN, MED18, POFUT2, PARG, EMB, TM2D3, FAM167A, SLTM, LHFPL6, TPST1, HDHD2, SP6, DENND5B, SFRP1, ITPKB, SSTR1, B2M, AP4E1, CALHM5, ANKRD40, PDE4B, PRPF3, QTRT2, ALDH1A3, LSM14B, PTP4A1, ZFP90, ABLIM1, SRI, TPM1, HSPG2, MYCBP2, LOX, SPRING1, SLC18B1, NCAM1, MARCHF4, NFATC3, NUSAP1, CYB561, ERI2, SH3TC1, FAM222A, PIK3C2B, CDKN2B, TNFRSF11B, NEO1, LZTS3, NR1D2, ABCB1, CREBL2, STARD7, RIN2, MAF, ANKS3, RRAGC, USP11, BRD10, HPCAL4, GALNT10, ZDHHC3, GATA5, ANKRD1, TLR4, CDCA7L, AMIGO1, NRN1, RBPJ, NIP7, SSPN, ANKRD46, ARPC5, ARHGDIA, TMEM248, OSGIN2, SHROOM2, RASGEF1A, AMD1, ZC2HC1C, GATA2, MRM2, KIRREL2, SPMIP4, SLC7A4, POMP, PTPRN, ACHE, DUSP4, SHC1, RBMS1, SDCBP, FZD4, ATP2A2, BRAP, RNF6, LMLN, RHOJ, RLF, UBAC2, BMP2, FAM107B, SLC8A3, BPTF, SUSD5, MME, FOS, FUT4, TRIM2, MSN, PLEKHB2, DOK5, PTPN4, PLCXD3, THPO, OGFOD2, MLXIPL, NPTX2, ZNF697, PDZD2, CHST2, AK4, CDK2, LURAP1L, GPR3, ABCF1, SLC35E1, RAB11A, PLPP7, ZFHX3, CD40, STYX, IWS1, RAPGEF3, SCRN1, VWA8, LIN52, ETNK1, GPX1, RNF2, KLHL18, KCNE2, CAMKV, PGM5, ACSS1, ITPK1, PALLD, CWC22, ETV1, ADGRG6, COX6B2, SFMBT2, FKBP5, PLAGL2, GAS1, GDF15, SDF2, TXLNG, CCDC184, SLC35F5, ANXA4, GZF1, MACROH2A2, STAU1, BIK, MAPK8IP2, YKT6, TSLIG3A, MT1E, OSBP, ITPR1, CAMK2D, C18orf54, TSPAN6, ERLIN1, PRKAG2, EP300, PRDM1, NPTN, PIGC, COL3A1, CGN, PELI2, SERPINE2, TRIB2, TBL1X, ATP6AP2, SERTAD2

Column: jvi.00698-21-s0001.xlsx-Table_S2-Unnamed_5
Genes (1182): AGO2, KCTD12, MFSD6, ARMCX6, IL4R, CEBPD, TAF11, SH2D3C, HUWE1, ZBTB10, PDS5B, MRPS10, ARHGAP31, IGSF3, CYB561, SPON1, PLA2G15, TRIM22, FIBCD1, JARID2, NRP1, RANBP6, TMEM248, ZFHX3, SLC39A14, NPTN, CCNK, MGAT3, PDE1C, ASH2L, NHLRC3, CTSK, MCM4, PTCH1, DLC1, FOXP1, ASPNAT, RAB11A, NPY, TIAM1, VLDLR, DUSP7, NRIP3, SET, NUDT14, SLTM, CD55, RAI14, CSNK2A1, ZNF17, MRPL12, KBTBD2, MMD, TNRC6A, FOXA1, RNF114, SH3TC1, SHTN1, ANKS3, FAM53C, EXOC3L2, KIF13A, WNT11, FBXW9, ANXA4, UBQLN1, MYORG, CBX5, INPP4A, MAGT1, HERC3, ZBTB18, ENAH, TMEM178A, TP53INP1, CNN2, TSPAN14, MMS22L, IQSEC1, RBCK1, PSAT1, SCRN1, ECHS1, PTP4A1, ANXA3, CTTNBP2NL, DENND5B, CLN5, TOMM5, H2AX, FAM89A, RBPJ, MAN1A1, PDZD2, RPS6KB1, ATP6V0E2, PDCD7, HSPA4L, GRAMD1B, LUZP1, CARD11, PROC, OASL, HMX1, SHISAL1, ERRFI1, CDC42BPA, HSD17B14, KLF5, TPST1, CSDC2, CNKSR2, CTSC, MRPL18, RPL36A-HNRNPH2, SEPTIN7, STAT3, SLC9D1, SOX11, SETD7, FGFR4, LYPD6, CAMK2D, GREM2, DOLPP1, CMTM6, ADAM10, DAPK1, XBP1, SEMA6A, ANXA1, SIX1, NOP9, PCNX1, TUBB6, RALA, ABR, SERINC3, PMEPA1, SFMBT2, NRN1, RAB5B, GRID2IP, FBXW2, SEC31B, CIRBP, NEFH, DGCR2, PMEL, SIRPA, CDK5RAP2, DOCK9, HELZ2, TPGS1, KBTBD11, PAK1, ELAVL3, THBS2, SDK1, PPP2R5A, GAL3ST3, RNF149, TMEM126B, WDR89, PTPRD, TUBB4A, STAU1, GCNT1, ADM, FSD1, PDGFA, NUP62CL, WASL, RUNDC3B, COL27A1, GHDC, SHISA2, HS3ST6, MOCS2, SEPTIN11, SLC31A2, IRF6, TAF4B, SLC35F2, TMPO, IL18, STXBP5, KIAA0040, LPCAT1, CXXC5, RHOV, LHFPL6, MTFP1, SLC3A2, TSPAN13, GSKIP, ALS2CL, EXOC2, RAB11FIP1, NAALAD2, RUFY1, LRRC2, PDIA2, LPCAT3, GRAMD1C, SBK2, FOXE1, MALL, CSNK1D, PRKAG2, ATXN1, RAPGEF1, RPUSD1, FAM117A, MRPL46, GCK, SNAP23, TMEM151A, CHN2, EFNA1, ARHGEF2, EID1, KCTD10, CDKN2B, BLOC1S2, TMED2, TM6SF1, ADAT2, CCDC93, STK4, ARL6IP1, IER3IP1, GATAD2B, CCDC43, VPS4B, WFDC1, RAB11FIP4, NEFL, ZMPSTE24, CANX, USP19, MBTPS1, DEDD2, EXOSC4, RIMOC1, FCHSD2, SLC61A1, C6orf47, BMP2, DYNLL2, GNPNAT1, TMEM132A, FRY, TMEM87A, PSMD5, TSLIG3B, ERGIC2, RTN3, NSMF, SLC66A1, BOLA1, POGLUT1, MPZL3, HMGCS1, GIPC2, SCD, CCN4, IFI6, ELOVL2, TYMS, USP7, STX12, DNAJA2, PRKAR2A, HPGD, ACBD7, RMI2, SWAP70, CEP41, FOSL2, ETS2, BST2, VAMP3, UBR2, C1QL4, ADGRG6, ITCH, PARN, PRR5L, PDCL, PRKACB, NBR1, TGFA, FAM3C, CORO1C, NINJ1, CBLL1, LMLN, TENT5C, PRKX, ISG15, FEM1A, TFCP2, KCNK5, CALCRL, ZNF550, MED13, DACH1, NFATC3, CEND1, FAM168A, ETNK1, TRIM2, HDIP1, GEMIN7, THAP7, ZNF766, LDLRAD3, ETF1, UBP1, BLMH, SLMAP, HDHD2, IL2RB, GFRA1, TMEM135, C18orf54, LMO4, PDLIM5, PMAIP1, C9orf40, LSM14B, CCDC117, GALNT1, ACOX1, CACNA1C, NAA40, HAND2, VPS25, SNX30, HNRNPR, FOXJ2, FOS, ZNF275, MEX3B, UBIAD1, INHBE, TMBIM1, HID1, ITM2A, CEBPA, MOXD1, BOC, NAA30, TMEM150C, TNFRSF21, OSBP, ATXN1L, TNFRSF11A, IRS2, SELENOM, CGN, PHTF2, EIF1AX, PCK2, PLEKHM3, SLC37A2, IFI27, WDFY1, MAMLD1, KAT8, SPNS1, COL12A1, UBE3C, RGS2, AKR1B1, TSPYL4, PIK3R3, SERTAD1, IFIT1, ATP8B1, TMEM39A, NFKBIA, TMED4, DOCK4, FBXL2, FAM169A, NAGPA, TK1, ALDH1L2, TRIB3, PLEKHF1, BICC1, B3GNT3, CDC42SE1, NACAD, MAGI1, ITGB1, FAM180A, COIL, COLGALT2, VPS11, CACNA1G, DLGAP3, HLA-E, LAMP1, KIF21B, GALNT7, UQCRHL, RHBDD1, CELSR2, RCN2, SLAIN1, NSDHL, PEX2, RAB3IP, MFSD2A, F11R, CCND2, EEIG1, DUSP4, PIK3C2B, DUSP15, IFI30, ATP6V1G1, KIF26A, BEX4, RBSN, RAD18, ITPK1, PCSK9, RAB3B, DRAM1, CUL4B, RAC1, RTN4RL1, EIF4EBP2, ANKH, COPS8, LRFN3, MESD, H1-0, G2E3, ITGB4, CNBP, USP44, VPS41, FZD8, MMAB, C2orf81, SLC7A2, B4GALT5, STX16, CXCL1, SPINK1, MMGT1, STX6, WDR81, MECOM, FECH, BNIP3L, CERK, CHPF, CPM, PIEZO2, ELMOD1, H2BC21, HGSNAT, RGS19, RNF168, PLEKHB2, ARID1B, CRB3, STEEP1, CTPS2, CSNK1G3, ZDHHC9, DENND11, TMEM11, GAS7, FAM222A, ZNHIT2, AP1G1, NKX6-1, TPM3, TMEM121, RPF2, SERPINE2, MOB1B, PTPRB, SLC6A12, DSCC1, ALDH3A2, CRADD, TM9SF3, RAB3IL1, EIF3A, COPRS, STARD7, ERI1, GATA5, PIM1, FKBP5, BCOR, DENR, MCRIP2, YIPF4, IGFBPL1, PEAR1, SLC67A2, SPIN4, SRXN1, SPCS3, DAG1, GLTP, SECISBP2, PDE4D, SLC18B1, TRIM8, TANC2, FGD4, HOXD8, WWC3, SLC35B4, MIEF1, CREBBP, TMEM53, COTL1, DGKD, IRGQ, NR4A2, FBXO2, CLIC3, MT2A, ACO1, STX3, XPO7, ELOVL5, ZNF593, PTPRH, ADAM9, CPT2, PTMA, RRAGC, RCAN2, CYP1B1, FOXO4, KRT80, CAMLG, MTMR4, POLD3, ALDH1A3, C17orf100, PLCL1, MCM3, SLC35E1, CREBL2, C1orf115, ART5, SLC35A2, VMA22, IRF9, BBS10, LRRC4B, ITPRIPL2, MMP1, LYPD3, ARPC5, SMARCC1, ZNF608, BEND3, AMD1, EP300, TIPE3, CORO2B, POMP, DNAAF11, VPS36, TVP23B, SLC7A4, SLC8A1, DGKH, FZD1, NDRG3, MAP2K1, ENTPD4, ETV1, MEX3D, PCDH10, SDCBP, SEMA4D, ANKRD40, CDH2, FAM234B, ASPHD1, ST6GAL1, CCNJL, RAPH1, FYTTD1, PAQR3, LRRC8B, WNT7A, OGFOD2, GLE1, HSPB8, RBPMS2, CAMKV, MED16, VCPIP1, CRYZ, CCDC167, ACBD4, CEMIP, PSMD11, RSPRY1, SERPINB7, PICALM, FAM167B, ABCG4, CHST2, RFLNB, NIPSNAP2, FLRT2, TRAF6, FAM43B, SMC2, NCKAP5L, TRIM23, VMA12, KITLG, PNRC1, PLSCR3, GLOD4, COPZ1, KCNN1, USP30, INPP5J, THRB, LRRFIP1, HUNK, CSGALNACT1, DCAKD, CSPG5, KIAA1671, RFC5, CACNG7, ADNP2, ADRA1B, PTBP3, DYNLL1, JAK3, LGALS3BP, GATA2, PTP4A2, RRAD, PROSER1, PTX3, TBC1D9, TEDC1, GNG2, FNDC10, LUM, MEAF6, HYCC2, PLEKHG6, DAZAP1, MCU, CDKN2D, OCRL, NPPC, KMT5A, AKAP12, CHMP4C, FAM107B, ZWINT, ZZEF1, MAPK8IP2, MX1, MFAP3L, TP53I11, B4GALNT3, HOPX, CD24, PTPN1, LAT2, NEO1, CLIC4, TIE1, LASP1, CERS6, KLHL12, PTPRG, IRF2BP1, SLC8A3, SP6, CHMP1B, ATP6AP2, UBE2D2, HSPA6, KLF15, WDFY3, CPS1, NR1D2, CAPZA2, NR3C1, H2AC25, ZNF827, MSANTD4, CEBPG, SRPK3, KCNJ4, WNT6, FNBP1L, RAB31, GFM1, CALU, MAN2A1, STX7, MLEC, MAML3, TSPAN7, QTRT2, DIMT1, FBXW11, GBA1, ATAD2, EPHA4, LCLAT1, UHMK1, TSLIG3A, FNIP1, LARS1, ATP1A1, TACC2, MSRB1, FOXA3, P3H3, MTMR9, UNC13B, SSU72, LSM10, SSR3, YTHDF3, ZNF423, FMNL3, CLDN11, MET, HNRNPA3, PDXDC1, CCDC126, PELI2, PIK3C2A, DDHD2, SERTAD3, SIK3, GRAMD2A, TM2D3, SLC30A4, RNF6, SLC27A6, CADM4, SOX9, ACAP1, SPRING1, STYX, CD40, RNF144B, RBMS3, SNX4, TRNP1, HECA, PTAR1, GHITM, FKTN, ZSWIM9, MB21D2, CTNND1, CDH4, PGM5, IER5L, GDF15, GPR4, TPK1, CYP1A1, SECTM1, MTDH, ASNS, PLCXD3, NIBAN1, EPN2, LZTS3, SCN1B, RFTN1, MSN, ERC1, GABARAPL2, TXNRD1, PCYOX1, NOLC1, ABHD17A, NEK7, SPOCD1, PLAGL2, MYCBP2, SPTBN1, TFAM, EREG, ENTREP1, DCAF4, RHOBTB1, CHRNB4, C5orf15, NRCAM, NAV2, CRMP1, SVIP, RAC2, PLXDC2, SLC25A30, ANTXR2, RNF2, KCTD6, KEAP1, DPYSL5, HPDL, TMX4, CTCF, CSK, OARD1, USP11, SSBP3, SPTLC1, ARPC2, SEMA6D, ZCCHC14, YTHDF2, RBM19, SUMO1, ORMDL3, AFDN, SLCO4A1, TOGARAM1, HSPB1, STXBP1, UGCG, VSIG10, ZNF358, VAV3, PAIP2B, PHTF1, CD248, EOMES, TMEM131, MAP4K4, CCDC92, TLE4, ACSL1, GJA1, SREK1, COQ8B, MACROH2A2, CAPZB, DMD, PARG, APH1B, SDHAF1, SLC4A4, PRDM1, GCNT2, ITPKB, ZSCAN29, PCTP, ABHD10, SCAND1, CUL4A, PPP3CA, CNTRL, MFHAS1, YPEL5, GPAT4, THBD, NIF3L1, SLC25A22, YWHAQ, NUP133, TBL1X, MAP3K9, DERL1, EGLN3, ABCG1, HMGCR, NKX2-5, KLHL15, ARSI, EFHD1, SYPL1, TGM2, CHMP6, CAVIN3, NAGLU, ATP6V1C1, UPF3A, MANBAL, AGAP1, EHBP1, UBE2H, PRSS35, CMTM4, PDGFB, CCDC184, KIF1A, TLE3, WNK4, SLC49A4, MRGPRF, LURAP1L, NRIP1, EPG5, WIPF1, LIFR, UBAC2, TPD52, MPC1, GLIS2, EMILIN1, MKRN1, RNF125, POPDC1, SUV39H2, DCTN4, KIF26B, ARK2N, RBMS1, PITPNA, PHF21A, TADA2B, OGDH, SPINT1, SMAP1, RYBP, CILK1, LRIF1, POLR3F, NCAM1, INSIG2, GABBR1, MCOLN1, TIMM29, RCAN3, CHAC1, ZFTA, ACLY, IKBIP, ADGRL4, NEBL, HEBP1, PTK2B, LITAF, TMEM128, INHBA, TLR4, COL13A1, RARRES2, FBXW7, SMO, LZIC, HPCAL4, LYPLA1, ARF1, CDK5R2, MRPL14, ARFGEF3, EML4, C19orf38, ERCC4, FOXD1, MYCBP, DLK1, STAT5B, AUTS2, HCLS1, EPAS1, RTN4R, UFC1, MGARP, PAMR1, ZNF704, NDNF, C16orf95, RAPGEF3, GNG12, HSPA1A, RASSF3, ANKLE2, IMPACT, RPS6KL1, AVPI1, DPYSL2, OLFM1, CELF1, JADE2, GLIS3, LPXN, NUS1, MIDN, UPRT, PLAU, C1QL1, PCMT1, LCP1, GNA13, SHROOM2, KBTBD8, TMED10, PARVA, AURKAIP1, GOLGA4, USP22, ARNT2, PLPP7, MEGF10, GFPT2, SUSD3, WDR1, ERMP1, CLDN3, TUBA4A, C17orf58, WASF1, MAP3K10, ATP1B2, ERC2, TMEM164, ISM1, AHDC1, CAMK1, BTG1, NIN, ATP2A2, GNE, MATN3, PDE4A, KLHDC2, FZD7, ADRA2C, MAPRE1, LSM14A, ENOSF1, BRWD3, TUBB2A, PRSS12, SLC31A1, BTF3L4, MRPL27, SLC35A1, RTN4, HTR7, CUL5, TMCC1, UAP1L1, LHX8, IQGAP1, MTR, PALM2AKAP2, TOMM20, STARD10, P3H2, COMP, SLC9A6, NCK2, STK3, LARP1, PLPP3, NR5A2, YIPF5, BAX, G3BP2, KLF12, HRK, HOXD13, HPS6, RNASEH1, DEPTOR, BICD2, SERINC5, SLC2A6, LAMTOR3, TNRC6B, TRIB1, PRRG4, RYK, ADAP2, KREMEN2, P2RY1, RALGAPB, SERTAD4, SRI, CHST12, SIPA1L2, CITED2, DIAPH1, ZDHHC3, DOCK5, HSPA1L, PTPRJ, FDX2, HSPA1B, LIMCH1, HSD17B6, S1PR1, STAT1, COMMD4, MBOAT1, MYO1B, BIK, CLN6, ETS1, LMNB1, FRMD3, TMEM129, ZNF697, PRKCH, FAR2, TTC9, BAMBI, PRSS16, PHLPP1, NOAZFP, PDGFRB, TMEM150A, SDC4, JAM2, NIPA2, TAX1BP1, INA, ELF3, IGFBP5, MYO10, PIK3CB, PRRX2, HOXD10, AQP3, PKP1, HK2, GAREM2, C1orf116, SLC25A20, LYN, PPIL1, GPD2, C19orf25, NET1, CDCA7L, OSBPL3, LMO2, GFPT1, ADRB1, FLI1, MAF, UBE2O, HAVCR2, ELOVL3, MEF2C, COA3, NANOS1, ARHGAP19, CD274, CREG1, PLEKHA2, FLNB, DPH6, BCORL1, CCDC71, ST3GAL1, TIA1, PITPNC1, TNFRSF1B, PPM1F, SERTAD2, ADAMTS9, RNF150, ARL1
